Source: Rummagene, which extracts columns of genes from supplementary tables. Genes are given as human symbols even where the study used another organism, and not in the table's order.

Genes (8): LIN28B PRPF8 RBFOX2 SF3B4 PUM2 EIF3G FAM120A IGF2BP2
Column: mmc1.pdf-154-DDX3; mmc4.pdf-167-DDX3

Genes (867): PLEKHH3 SCARB1 CHPT1 MEN1 UBA52 UQCRQ UBN1 NSUN2 PRRC1 POLR2A TCF4 CAV2 LMTK2 PHLDB1 LMF2 CANT1 GLUL LDHB PROS1 HNRNPC GTF2F1 DNM1L DRAM2 MDK APRT LBR PLD3 RUSF1 TIMM50 KDELR2 PTGES2 ALDH5A1 PCBP1 NT5C2 HHEX ROMO1 TYMS TNFRSF1B SELENOT HBA2 TOMM40 TAF10 FKBP1A CDC16 ALYREF PITPNM1 HSP90B1 DNAJA3 FGFRL1 RPN1 SLC2A14 CUL4A PTDSS1 PAK2 RAB7A LRRFIP1 CIRSR SLC30A9 ADAMTS14 DMAC2 MRFAP1 SMAD3 PRDX6 SMARCA5 IRF2BP2 NDUFS7 CRELD2 PRADC1 JUP ASPM AGPAT2 NDUFA13 ATP5PD ATP2A2 UBA2 GUSB TMEM245 LAMA5 CCND3 AGRN TJP2 PCNA CCDC50 ITPRID2 CD164 COA4 TSEN15 SPC24 MRPS16 TTLL12 ENO1 SELENOS MYO9B OBSCN CHCHD10 EP300 KCTD5 TMEM64 MPG RPL3 ATP6V1F SEC61B RNASET2 ST13 POLRMT RLF GRINA ADNP COTL1 PSMD3 RBM38 BSG CALM1 CHUK TMED7 TRIM56 SLC35E1 ATRAID SPATC1L WNK1 NOP14 PLOD1 CCDC6 SYNGR2 HNRNPDL PGP ZFR RTF1 RHOG GPX4 CC2D1A VPS13D AXIN1 TET3 NSRP1 SH2B1 ATP5F1A SLC48A1 MAN1A1 COA6 CISD2 SMARCD2 HNRNPL H1-4 TIMMDC1 NDUFB7 KLF1 RAC1 VDAC1 MTCH1 YLPM1 ASF1B RPL35 UBE3A DGAT1 NAPA TAF1D WAC CAPNS1 SLC12A4 ATP6V1A TNNT1 EIF2D MSH6 STIM1 NDUFA6 DNAJB1 PPP2R5A PARP1 NUS1 TNPO3 MRPL2 RAB28 MRPL3 PRDX1 CCZ1B CLPTM1L NUMA1 PSMD8 AFF1 H4C8 MINDY2 ESYT1 CHCHD1 YWHAQ EDARADD EPRS1 LAMTOR4 PCCB PPP1R9B ACTN4 TSC22D2 AMFR TOP2B NAXE PRKCSH SQLE MATR3 DNAJC19 NDUFAF4 DENR TMED9 UPF1 AFG3L2 STK11 NIPA1 RAP1GAP SERPINH1 PKP3 NUDCD2 ECD HSPA1B MAP2K2 SH2B3 SHMT2 DNAAF5 ZMYND8 SMCHD1 DPM2 TMEM160 CALM3 PDXK DARS1 NDUFS6 RETREG3 SRM NEU1 TMEM158 TUBB4B HES6 APOC1 KHDRBS1 TXNL4A ANTXR2 C1QBP PGLS NFE2 HYOU1 ADAMTSL4 VEGFB LRSAM1 BCR POLG METRNL SLK SIN3A NR2F6 COMT GLRX5 GATAD1 BCL2L12 CLTA LSM4 SLC39A4 SOX12 RPN2 RBM15 BMP2K CST3 ANKS6 CYBC1 LTBR BET1L ATP6V1B2 HERC1 RAB11FIP1 PICALM RECQL GCN1 EIF6 MAZ NAE1 FAM178B AGPAT3 FAM20B ASPH SLC45A4 CIB1 PGD HEXB INSIG1 POMP EIF4G1 ERMARD YRDC EDF1 STXBP2 ITM2C ARID1A DCP2 COCH SELENON SLC25A10 ACSS2 SLC39A7 PITX1 PKMYT1 STARD7 GARS1 SFT2D2 CCNDBP1 DDX50 FAM53C TPGS2 IER3 TAPBP RPS20 SH3BGRL3 LMBR1 UNC13D EIF4EBP2 VHL INPPL1 PNPT1 RPL36 H1-2 ARLN RNF26 PIEZO1 ATXN10 ERAL1 SUCLG1 NUCKS1 BUB1 CCDC124 TMEM135 CFAP298 ANKRD10 DCTPP1 SQSTM1 BOLA3 DDOST POLE3 NDUFC1 NEDD4L CYC1 TBC1D10B PSMG4 LASP1 HSPA5 BTBD2 SENP3 SNAP29 CDT1 FAM89A PRKCB GLO1 AKIRIN1 ANKLE2 MAP1S SDAD1 BCL7C FN1 NPRL3 PAIP2 CENPF PTPRS PXMP2 TUBB2A H3-3A TXNDC11 TMEM214 CSRNP1 STRN4 TAGLN2 COX4I1 NDUFAB1 KMT2C ERO1A CDC20 BACH1 HBA1 CPSF6 SMARCC1 TUFM DDX39B HINT1 RPS28 REXO1 DLD MRPS9 CDK4 STT3B PEX26 NUP205 SLC2A1 DHRS11 CNPY2 FAM234A FAAP100 RNF10 CRKL TMC6 BPNT2 SEC63 CNPY3 KRT10 POLDIP2 CTBS FHL3 NOMO1 NCAPD3 POLR2L BLVRB MBNL2 CHD8 TRIM28 ZNHIT6 MRPL11 GSPT1 GSS CAPN15 ITPR3 CTSC ATP5F1E IRF2BPL ANKRD11 COX8A TFAM XTBD1 JAGN1 ATP2A3 CRLF3 TMUB1 DLAT TMEM123 DCAF10 MYO18B CITED2 LYPLA1 GTF3C5 CCDC71L ZNF254 JADE1 FAAP20 PSMD11 MSRB2 TXNDC5 JMJD8 TMEM129 TRIB3 GNAS VKORC1 EMP3 GNAI3 TUBA1A PKN1 ZC3H13 ODF2 RREB1 PPP1CB MRFAP1L1 EIF3B AKR7A2 PLEC MYDGF TCF3 KAT2B MIIP STRN3 BAZ1B PPP1R14A PRKDC PGAM1 SLC38A10 CTSZ STUB1 TRAP1 MDC1 GSR TBXA2R ATP5F1D TRMT112 BPTF PRPF8 FAH LONP1 KHNYN ATP6V0C P4HB PTPN11 ZC3H18 SRRM2 ZNRF1 ST3GAL2 KRTCAP2 ACADVL FH FLOT2 ATP13A1 LMNB2 H3C2 CMIP PFKL AKT1S1 LAPTM4B ICMT GGT7 AURKAIP1 SPRED2 DHCR7 FKBP3 NECTIN2 SORT1 FDX1 MRPL15 CA8 AP3D1 MAP4K4 DNMT1 HSPB1 SACK1H SEL1L3 CLTC SPG7 NENF SEPTIN8 GALK1 SRPRA ANAPC16 RPS25 EGLN1 DGCR6L ALG3 MALSU1 SLC25A1 STT3A WEE1 AGAP3 MRPL12 SYDE2 RNF114 JUND FLNC NR2F2 GRN RAD21 ZC3H4 ZNF579 NADK MEA1 DDX54 PI4KA SLC25A24 GNPTAB ADAR SSRP1 CERT1 ARID3A CAPN2 RCC1L JMJD4 H4C5 ACTB CALR THOC3 SCRIB NDUFB2 FADS1 SNX4 SEPTIN9 UBXN4 VPS51 APEH NEK1 GRHPR HBZ KIAA2013 CCT5 POLD2 TALDO1 TMEM248 PHKG2 PSAT1 PPP1R15B MIMS2 DEK COPE NDUFB8 IARS2 FAM78A C2CD2L TCP1 UNKL TMED2 TOR2A TSPAN3 LMAN2 HSPG2 PDLIM1 RPL5 RNF213 TARDBP COX5A SLC16A1 DPY19L3 MRPS34 RNF5 DNAJC5 CDKN1B METTL2B TNRC6A QARS1 ATMIN SNRPB REPIN1 EIF4A3 PKD1 H2BC11 LSR LDLRAP1 SMN1 HDAC7 TOR1A TMEM165 DIABLO SERPINB9 SBDS BMS1 TAX1BP1 VCL EXOC4 TOPBP1 SCOC RANBP9 KCNH2 MPC1 H4C11 GLUD1 PDCD6 COX5B GTPBP2 MVB12A UQCC2 SREBF2 RNF187 VIM ZNF609 NLRP1 GYG1 PSMB4 BRD4 FUS MRPL21 KDM1A MED25 TSR3 SPG21 ACOX1 HEBP2 PPM1F MRPL14 NDUFB10 ZNF768 TUBA1C KAT8 AARS1 SLC1A5 RBM15B KIF21A CYBA ETFA YY1 GFPT1 SPEN PIGT PLEKHM2 DNM2 TRAPPC10 CYB5R3 WDR18 CHCHD2 NDUFV2 DHX30 SPTLC1 RSBN1L H2AC16 MSMO1 MPLKIP MCM6 MMADHC TJP1 GPI FBXO28 ZNF639 VPS39 TPR ISCU ARPC5L MDH2 HDDC2 YIF1B GTF3C4 TRPC4AP ITPKA DCTN1 RHOC SUN1 CBX4 FBL NDUFB9 ATRN DOCK8 EPS15 CREB3L2 PPA1 KRT19 PSAP PSMG1 NHP2 ECPAS CENPU NADK2 CTNNA1 APLP2 DNTTIP2 DYNC2I2 RPS5 FTL GATAD2A CHST2 MAP1A VCP SKI KRT8 LMNA PITHD1 SART1 SLC25A3 TMPO PTTG1 NUP214 CDC73 TRIM65 MKI67 VAT1 CD151 RAB11B SEC16A NDFIP2 COLGALT1 EFHD2 SETD2 RPS7 CDV3 SLC33A1 UBE2O GOT1 PSMD13 PPP1R14B SLC4A2 TBCB FURIN SMARCA4 CREG1 EIF5A ANXA5 PHF10 PFN1 NSMF POM121 GTF2E2 C12orf57 MRPS35 TGIF1 FHOD1 NME4 SLC9D1 UQCRFS1 HBQ1 EDC4 PPP2R1B XPO6 CBL RPS12 TRIM24 COXFA4 H2AC4 MCFD2 PRMT5 HNRNPA2B1 METTL9 MEPCE SRP72 FASN GANAB B3GALNT2 GIGYF1 DNA2 BAP1 H3C12 PNPLA2 TELO2 MTHFR MTOR DAD1 MIA3 PRKAR2A TMEM222 SERPINB6 MBD2 POR RPL23 SPAST TGFBR1 YOD1 MFGE8 ELOVL5 KIFC1 USP10 SNTA1 LMNB1 GGCX ALDH18A1 KHSRP DCXR MLLT11 GCSH TGFB1 DEAF1 KANSL1 SRSF9 REEP6 GSK3B SOD1 UBXN6 GLG1 GTF3C2 SDF2L1 SNX3 PAFAH1B1 ANXA11 SP3 UBXN1 INTS1 GNL2 MRPL20 RHBDD2 GSTP1 ESYT2 DNPH1 SLC3A2 PCSK9 MIF IMP3 RPLP0 SLC7A5 PPIB SEC31A RPS19 ISYNA1 PYCR1 PDCD2 TUT4 LAMTOR5 XRCC5 AHNAK U2AF2 DNAJC21 MZT2B HNRNPAB CEBPB NANS GALNT2 SMDT1 HOXB9 DDIT4
Column: mmc2.xlsx-DDX3-gene_name

Genes (396): PAXIP1 HNRNPR ZC3H4 NSUN2 SAPCD2 CLIC1 RIF1 EPB41 WDR6 TAX1BP1 RTCA ATP2A2 TNXB CDKN1B SCARB1 FUCA2 RCCD1 CHTF18 TCOF1 PLPPR3 SMC6 BPNT2 PLEC SEC13 TMEM160 NUP107 IER5 UBB SERPINF1 ATP2A3 FLNC MCM4 NSD1 NUCB1 MSH6 CEBPB MOGS HSPA1A CDCA5 ATP1A1 SLMAP CST3 CCT2 IRF2BPL VEGFA GALNT11 IMP4 PPP1CB MICALL2 CLK1 FOXL2 EIF2D CUL7 RAD51AP1 UBE2R2 PSMG3 PTMA LENG8 SLC16A1 ZEB2 POLD1 MTHFD2 LARS1 HSPG2 UBR4 MEPCE RTN4 DPM2 TET1 PPP1R15B AKAP9 MED13L PPTC7 ZNF276 LRBA FAM193B EZH2 RAD50 IRF2BP2 CLTB TMEM120A DNAJB11 AP2S1 SPEN BUD31 PCNT SIGIRR PDXK PCSK9 EIF2B1 NEK1 KSR1 BRAT1 HOXB2 SUCO PREB AP2M1 SPATC1L MADD UIMC1 PKM ILF3 AP3B1 MEX3D EDEM3 ERF GDF15 CDK12 DYNC2I1 WRNIP1 TMEM127 ANKRD9 NENF H1-10 ORC1 PUM1 CHST2 EME2 SLC6A6 DLG1 DHRS11 ZC3H3 FDX1 SMARCA5 WNK1 LAPTM4B CDK13 USP7 ATXN10 EXOSC9 PTPRH RMND5A NPM1 PCBP1 HECTD3 MAD2L1BP RECQL4 CHEK1 RICTOR GPATCH8 NFKBIA KHNYN MTCH2 CYC1 NAT10 PYGO2 PSMD3 SEPTIN9 LSS NR2F6 CENPF AHNAK HNRNPU GBA2 CNOT12 WDR26 ANKRD17 DNMT1 GNAS ZNF768 COQ9 PPP1R18 MGAT1 ADAM9 IRF3 KDM2B NFATC3 NADK PRP4K CASP2 SKI ZNF655 ACTG1 WIPI2 CAVIN1 PPP1R26 MRPS9 CAD H2BC11 CAPN15 CIAO1 STK11 FBRS UNKL CTCF EEF1D MPG FZR1 IGF2R SACK1H NCAPD2 MIB1 CTPS1 BUB3 TLK2 CCDC88A MACF1 SURF4 ACIN1 ZFR KMT2A SOD1 CBS EZR MDN1 TRAPPC12 LMNB1 LRP8 ATP5F1E EGLN1 OTULIN AFF4 IGF2BP2 JUND BCL2L12 JUP SPTBN1 TXLNA FANCF SPAG9 FOXK1 RAB11FIP1 CCND3 THRAP3 DHCR7 CYFIP1 ABL1 FAM53C MTHFR CLCN6 BAZ1B C8orf33 MRPL21 ARIH1 CCT3 MAP2K2 HMX3 HNRNPAB HES4 CERT1 ZNF121 POLR2A CMIP DENND5A GOT1 AP3D1 TOP1MT AKIRIN2 ERCC2 CENPB ETFA SCAF1 ADIPOR1 RPL18 SH3BGRL2 GNAQ MT2A FANCA MFN2 PLD3 GATA2 IRGQ GLS OPLAH SUZ12 ARPC1B WSB2 DHRS3 ICMT YY1 PMPCB SREK1 ASPM CHCHD2 CLN6 RBM15B PRKDC CALR SEC16A HERC2 SARS2 LMNA SON CCT5 ZYX MTO1 TP53BP1 SLC33A1 PCMT1 DYRK1A PAFAH1B1 CNOT1 ADNP PCTP PDCD5 OAT B3GALNT2 MAPKAPK2 KEL SOS1 PGAM5 KDELR2 ST6GALNAC1 JARID2 SBDS FAM78A DYNC2I2 KRT10 BIRC6 IMMP2L LTBP4 PIK3CB ACAA1 ZMYND8 RCC1L AK2 VWDE SIPA1 MAP4K4 NOM1 SEPHS2 BCR TRAM1 CHCHD10 JUN ZNF680 PKMYT1 IFITM2 TBCE CCND2 PKP3 CIB1 SART1 C2CD2L SUPV3L1 EED CA8 SMARCA4 ANTXR2 PFN1 CFAP20 VAT1 WRN STARD7 HMBS PIM1 DNAJC5 NACC1 HNRNPD UBN2 SMAD3 YWHAG TNNT1 TNRC18 DHX38 GTF3C1 MEX3C SLC35H1 TPP2 PTPN12 TAPBP MRPL47 KDM3A EDC4 SLC1A5 BDP1 ARID1A HERC1 TIMM50 MYO9B CLUH SMAD4 PKD1 TKT CDT1 YTHDF2 TNRC6A PTS TRIM28 BTBD1 DYNC1H1 ZSWIM8 FUS DNMT3B AAGAB NDUFA2 JUNB LDLR RUFY3 ARID3A KDM4B ARID2 DMAC2 HSPA1B RANBP9 HS2ST1
Column: mmc2.xlsx-EIF3G-gene_name

Genes (551): STIL SDE2 ZEB2 RILP LENG8 EPN1 EML3 TBCD PRPF31 NAPRT MDM2 ABT1 LAMA5 CEP164 MVD GSE1 STT3A SCRIB CDC45 AKT1 DPP7 MBD4 UROD ARFGAP1 HNRNPU SEMA4C ARID1A GK5 PYCR2 PKMYT1 WRN ESRRB KIF14 RNF213 PLEKHM2 TELO2 TTC31 ADAMTSL4 CHCHD2 LRBA PTPN23 CRELD1 POLG CLTC MARS1 TUBGCP6 UCKL1 FH HNRNPA2B1 ZFP36L2 FAM193B FLNC FGFR3 USP20 AMBRA1 AARS1 PNPLA2 HDAC10 RNF4 LEPR ACTN4 PSAP NR2F2 RHAG TALDO1 UBR4 ATG2B DYNC1H1 OPLAH USP34 IFT25 AGRN CTSA MYO1C TRAPPC8 ACIN1 DHX30 CBS E4F1 GPAA1 SPTA1 PYCR1 DMXL2 RECQL5 COMT NF1 FUS TSC2 PLCD1 SUN2 MYO18B TNXB ECM1 USB1 GTPBP3 GLUL RAB3GAP2 PHIP FNIP1 SQSTM1 GATAD1 SPG7 DNAJB6 RASA2 ACAA2 FLNB WASHC1 KIF20A AKAP8 DNPH1 KLHL17 PKD1 PDIA3 INPPL1 TUBA1A CTNNB1 CIZ1 RPS27 SLC4A2 UQCC2 LTBP4 KDM3B KCNH2 TBC1D2B ZNF598 SREBF2 AFF1 ARHGEF2 TBL1XR1 SHC1 TAF1C SHMT2 APC AURKB TTC7A PHRF1 PTK2 CEP192 CCNF CDK10 RXRB SDHA PSMB4 MAP7D1 VIM TCF3 AARS2 RTEL1 PFDN2 POR TONSL DNAAF5 ZNHIT1 INTS1 SPTSSA SETX FLCN SRP54 RDH11 POLD1 FANCA SMARCD2 BOP1 IRF2BP2 SNAPC4 RPL11 ZNF276 CABIN1 EXOSC8 STIM1 FDXR TBCE STXBP5 TNPO3 KNTC1 GALE HNRNPH1 FERMT3 STAT2 NOP53 SERPINB6 RANBP2 TACC3 IARS1 TRMU CCDC85B ACTB DHCR24 VPS51 PHLDB1 P2RX1 NSMF CYC1 ITCH CHD9 MRPL12 BTAF1 NCAPD2 CSNK2A2 SHROOM1 VCL HYOU1 MTA1 LZTS2 SMCHD1 MAP2K2 NUDT22 FASN ITPA ILK QSER1 GOLGA4 FBXL6 DVL2 QARS1 CENPE INPP5E PMPCA PRSS21 SKI TOR4A COASY ZNF580 RDX HSPD1 TOP3B RGS14 TFR2 CCT3 SUN1 ARIH1 SAP30BP ZNRD2 TMPO ASPH ADGRV1 ITPR3 NEU1 TAF15 LYL1 COPA PUS1 UNC13D MAP1B NR2F6 POLR2A PRKDC RRP1 SNRNP70 PCSK9 GARS1 RARS2 TNFRSF1A SLC2A1 GATA2 PIEZO1 DNMT3B RPS20 PKN1 XPO5 SBNO2 AP3D1 COQ4 NDUFV2 RNF34 HGS EIF2B5 JAK1 ANKRD10 WDR62 NHP2 CDK13 RPL5 ETV5 GFI1B CPSF1 VARS2 DHCR7 KAT2A EIF3B CNOT12 ABCA7 PRKCSH DVL1 SNX17 CHD3 CALR HERC2 MKNK2 VPS37C ELOVL5 MLXIP EEF2 COL18A1 BUB1B POLE MBOAT7 KMT2A ETFA VAPB BLTP3A STK11 CEP152 NPLOC4 GPANK1 EGFL7 LONP1 ZNF274 CARD11 SIRT7 CNPY3 UBE2T MED25 CUL7 CMIP WAC DENND4B FBXO46 PLK4 UBE3C ADCY7 FTH1 OPA1 RBM33 LETM1 MARK2 PFKP TXNRD2 NUP205 VPS13D LRCH4 EHBP1L1 CDT1 CHD2 PLEKHH3 EIF3F PCM1 ADAMTS14 SLC25A1 AIMP1 MTHFR BAZ1B GIPR FASTKD4 FDPS RPN2 AKAP8L ASH2L SREBF1 MACF1 SLC30A10 HOXB2 CIB1 HERC1 MRPL23 CALM2 DGCR8 CPNE7 STX16 INCENP CAPN15 STRADA AGK ATAD3B RAF1 AEBP2 IMPDH1 MAP4 LMF2 KIFC2 SKIC2 ANKLE2 EZH2 GRHPR MLLT6 XAB2 TRAPPC14 UFD1 MEN1 PDCD10 SEPTIN9 USP39 EIF2D MACROD1 SLC2A4RG AAAS LBR NDUFS8 GMPPA BUB1 MFSD11 NELFA ASAP3 NUP153 CHTF18 VCP TYK2 CLPP NET1 MDN1 HPS1 KIDINS220 PLCB3 DNMT1 STAG3 FASTK PLEC SLC33A1 GALNT12 ACADVL MAPK8IP3 SCARB1 MRPL4 CDK5RAP2 HNRNPK SUCLG1 ATG2A BMP1 ERCC2 UQCRQ REEP6 MAN2C1 GUSB SETD5 STAT3 BRAT1 MRPL38 TGFB1 NCLN GFPT1 TMED4 VEGFA ACTG1 IMMT VARS1 TCIRG1 MCM3AP REXO1 NLRP1 NSD2 HSPG2 BYSL KIF23 SMARCC2 MAFG LDLR JMJD8 GBA2 CAD WDR4 BRD2 SH2B3 POLR3A LRPPRC EHMT1 TMC6 AKT2 SLC25A3 ADRM1 CD164 OSGEP PIM1 USP16 LSS FAR1 GTF3C5 ILF3 ZFR TOMM40 UQCRC1 YARS1 TNRC18 DPM1 DIAPH1 MAT2A CHCHD3 MAN2A2 TPM3 EXOSC2 ATP13A1 MRC2 NAF1 POLD2 NFKBIA TFRC ZCCHC7 ANKRD11 SSRP1 GNA11 RECQL4 PI4KA SETD2 D2HGDH UBR3 ORC6 TPI1 CKAP2L TSEN34 NDUFS7 ASXL1 H3-3B MAP4K4 SNX14 KATNA1 SEC24C TCOF1 AMH DNM2 SON IRF3 RPL18 AP5Z1 PICALM GANAB MSMO1 CYBA TRPM4 SLC7A6 ARFGEF2 AP5B1 PRRC2B TFG P4HB GPI NBEAL2 PES1 ACADM STXBP2 CD46 GFER MICAL1 SLC39A7 RPL31 SARS2 PEX16 COPE NBAS CLCN7 UBTF STAT5B RPL21 ICA1 GTPBP2 IDH3B NDUFV1 GSS HEMGN AMPD2 MSTO1 GCAT FDFT1
Column: mmc2.xlsx-SF3B4-gene_name

Genes (1260): SP3 AURKAIP1 SF1 TRAPPC12 POMGNT1 TMUB2 IER2 PLOD3 MYL12B SYPL1 CLTB SLC1A5 ZBTB11 REST CEP295 SQSTM1 CD55 GNB1L HSP90AB1 MYO18A IST1 RIF1 PSMB7 UBR4 PRPF6 SCRIB SUPT5H RNASEH2A P3H1 LRIF1 MXRA7 DNPH1 CIT PPP1R15B DHX16 DGKZ PIEZO1 MPC2 SQLE ELP1 ZFC3H1 KCTD20 PPP2CB YWHAE PLEKHM2 MARS1 SEC24C RICTOR GNL2 CHPT1 SBDS RPL35 CSDE1 NF1 NOB1 CLCN7 POFUT1 FH HNRNPDL ABHD16A SEC31A NGLY1 CHAF1A CEP350 U2SURP U2AF2 BCR CCDC85B SCAMP3 NIBAN1 DDR1 ADAR HERC2 MAPK12 SLC25A38 ACADM RPLP0 CIP2A AHNAK NSD2 TBCD MRPL19 RNH1 BTBD1 NPLOC4 PKMYT1 RPL15 IPO7 GTPBP2 ECI2 MIER2 ACACA EEF1B2 ARAP1 ARCN1 PPP1R10 RPL27 SMC2 PCK2 CCT7 CSTF2T HEXB LEO1 CCT4 KRT8 CBX4 ESS2 IFITM3 ZKSCAN1 CHD1 MRTO4 ANKRD13A NOMO1 POLR2A LARS1 ACAT1 MPV17 POLR2M SEC61A1 PPP6R3 NASP AARS1 GARS1 BRCA1 DCAF6 PRELID3B KARS1 SDF2L1 LSM4 PRKAB1 IDH2 NDUFB2 CHST2 HSPA4 EEF1A1 RHAG ZNF746 TMEM41A PRRC2B GART HSPG2 MTCH1 IKZF1 NSD3 ACSL3 VCP CLINT1 PSAP UBE3C RPF2 UBN2 NUP98 DDX5 MAPK6 PRKCB POLR2E DGCR6L DHX15 GGA2 DDX42 PLOD1 BAZ1B CWC27 XPO5 RPL34 AUP1 EIF4EBP1 NDUFA6 GCN1 TXNDC11 ARID4B EFTUD2 POLDIP3 CANX NDUFB4 BHLHE40 NIPA1 MAP1A HMGB1 OPA3 SMAD2 PCYT2 BZW1 SRP54 NDUFS6 LDHA SEMA4C FDFT1 ATG4C SKIC2 SNAP29 LIN28B SACK1H CERS2 USP5 SCAF1 ZNF598 XPC PFKP WARS1 HNRNPF ESYT1 COX5B USP16 EIF4G1 NCAPD2 GMPS HNRNPR RPS8 RAB2A KIF5B GSR GOLGA2 SLC35E1 THOC1 NADK2 TBC1D10B PHRF1 TTLL12 RPL37A GUK1 NUP214 CLIP1 LRRFIP2 UQCRH DERL1 HYOU1 SLC39A4 DHCR24 DYNC2I1 SPTA1 FLVCR1 MYL6 APEH MYO9B NDUFV2 MADD POLRMT STAT5B ADRM1 FOXRED1 UROD AFF4 GPR108 TKFC MPI UNG SEC63 TNPO1 ANK1 ANAPC5 BPNT2 GFER ACTN4 ASAH1 RPL18A UBTF HDAC2 IFITM2 PARK7 ATAD3A PRKAR2B TM9SF2 TARS1 FKBP3 SLAIN2 DCPH1 CCDC88A CCDC137 RMND5A MKLN1 SMAD5 VIM PRKRA DECR1 N4BP3 PKLR MDH2 ASNS SMG9 NOM1 CCNA2 TRIB3 MYH10 PTPN11 CDC6 KIF21A POLDIP2 COX20 NCSTN FASTKD4 CLASRP RIPOR3 EZH2 NOTUM NME4 RPS19 MSH2 HNRNPU GLUD1 MDM2 QPRT EEF1D RBM42 MRFAP1L1 LARP1 PKM CLUH RPS3A BOLA3 KPNA2 KRT18 ECI1 SMAD3 PSMG3 PAK2 CALM3 CRPPA ZNHIT1 SF3B2 CEP250 NSD1 BRD2 COG5 LONP1 GHITM H3-3A LRP5 POLD1 PCNA MRE11 PEX19 UNC13D SEC16A EIF6 PFN1 SPPL2A GOLPH3 RPS17 JUP SRSF6 MIF EIF2D HSPD1 PITHD1 OAT COASY PHKB HIPK1 ACBD6 DCTD C12orf57 PET100 MED25 SETX HNRNPK ANP32B GALNT5 PNP UQCRB ADH5 TRIP6 DDX1 PCTP TMED4 FKBP8 NUP188 RECQL4 HERC1 STT3A MAEA GBE1 GPX4 DRAP1 TACC3 SLC25A46 CCT5 WDR33 NDUFS5 ASL EXOSC6 RNF213 PPP1R15A HLA-E FLOT1 RPS24 NGDN SGTA ATP5MC2 CHMP2A RPS2 NAA35 MEPCE RPS25 ASH2L SON DHRS3 MED13L MOGS PPP1R26 MRPS16 ARFIP2 SURF6 PRAME RPL30 FIP1L1 PAIP1 MCCC2 TMEM41B FUBP3 CXXC5 GTF3C5 BRD4 ZNF460 SRA1 NDUFB9 NOC2L EIF4B DYNC1H1 HRC ZKSCAN5 H2BC13 ZSCAN12 YWHAH CFAP298 POLR3E PPDPF SDF4 EGLN1 AFG3L2 UQCRFS1 MRPS34 YARS1 DNAJC7 FTSJ3 RPL9 OSGEP SPTBN1 RFC2 JARID2 CPOX DHFR GTF2F1 RREB1 ANO10 PACSIN2 CCDC86 WNK1 VAPA VAPB PSMB5 QARS1 STIM1 SCFD1 NARS1 SBNO2 MMADHC PTEN OPA1 GYPC IMPA2 CLCC1 COX8A PKP3 NOL9 DMXL2 TLN1 CHD1L RRAS2 GANAB CALU USP7 BAG4 SRRT CD2AP ACTR1B RPL8 BMS1 AP3B1 PLEC ADAMTSL4 SDHAF1 SRRM2 ATP1A1 TGM2 GSE1 HYPK ACTB SLC41A1 CCT8 GM2A PPP2CA EIF5B PHIP CLNS1A PDCD6IP STXBP2 H2BC7 MAGEF1 PODXL2 VAT1 LAMTOR4 MATR3 PIN1 GLS DBF4 SLC4A2 RPS16 TXNDC5 RPL13A GLUL NUP62 NDUFB3 TNIK FBXW5 PPM1F SNRNP200 ACLY PRELID1 RPS27A KIFC3 RAB27A SMARCC1 PHF10 JMJD1C H4C11 AGRN GMPR FLNC MTA2 EEF2 RPS5 CFL1 URI1 YLPM1 HK1 EEF1G GFPT1 SMARCC2 GRK2 ESRRA RPL5 RCC1 ABCF1 TGFBR1 PCMT1 SOD1 JAK2 AP2M1 RDX P4HA1 TP53BP1 ANKRD17 FZR1 PSMD13 UBE2S CNBP MORF4L1 TTC3 VPS13D ARV1 WDR74 TBCE IARS2 NHP2 DDOST ENO1 AKR1A1 RPSA MIIP LBR CARD11 USP19 MTHFR NCBP1 UBXN6 DDX6 ZCCHC7 NUCLEOLIN PHC2 TRAK1 RPS6 ARPC1B PDIA6 NDUFA11 SRXN1 CPSF1 KHNYN CRELD2 HSPA8 NKTR CHCHD1 SMC4 TUSC3 GATAD2A HNRNPH1 CENPB OS9 CCDC82 PSMA4 KHSRP RIPK1 TSPYL1 H1-3 PPP1R14B MYL4 WDTC1 IRF2BPL TOP2B FN3KRP YME1L1 BLMH DNMT1 SEPHS2 AATF CANT1 ASXL1 ATP2A2 CCT3 FN1 BLVRB EIF2AK4 PCNT COPA HOXB3 TUBA1A VAC14 EZR SLC25A3 CSNK2A1 PAF1 NCAPG2 ABCE1 SMARCA4 ZNF496 EWSR1 TTC27 ACIN1 TPM4 SREBF2 ARVCF C1QBP CAVIN1 PNPO PNISR CMAS MRPL12 IFNGR1 RGL2 CLTC ANKS6 TNNI3 TBL1XR1 PI4KA PIM1 RAB11B MCM4 SOX12 BRAF FLOT2 PPP3CC YY1 HDLBP FGFRL1 DNAJC21 GALNT2 ARRDC3 TGS1 DCTN1 DEF8 CISD2 NUP93 USP15 RO60 SERBP1 PSMD8 IGF2R ANXA11 UQCRC2 TOMM7 METTL13 NUP107 HSPA9 JUND KIF22 CARM1 WBP11 ILF3 RPS9 VAMP8 ACOT13 AGPAT2 GCLM SPTBN2 OSBP SUPT6H MAP3K4 MRPL42 PRCP SERPINB6 UBA52 MCL1 NUP153 NIPBL ACBD3 LRBA UBE2R2 PLEKHH3 SLC12A4 SLC16A1 CLCN3 PDZD8 COX5A GTF3C1 RPS6KB2 UTP18 PDIA3 ADAM10 GFI1B FLNB MITF KLF9 P4HB HINT1 HOOK3 VPS37C TET1 CD63 BICD2 PCBP1 CDK2AP2 TBP BRPF1 QSER1 NSL1 DLD NDUFS8 ECH1 PCCB SUGP2 CAPN15 MFN2 SLC37A4 RAB14 FAR1 CENPF TSC22D2 BCAT1 CTNNB1 ASCC2 TXNRD1 CLIC1 SIRAL2 ATP13A3 ACSM3 IQGAP1 KNTC1 NDUFV1 CKAP5 SIRT1 ERBIN H4C5 SLC25A23 THOC6 PRXL2B CDC37 NDUFB5 ROMO1 ERMP1 LPIN1 NUP155 RPL10A TRPC4AP SFSWAP EHD1 PIGQ PRPF8 ODF2 EIF3A EDARADD BTF3 MYH9 DELE1 PJA2 KPNB1 MYCBP2 SDHA LETM1 COPB2 LRPAP1 TOR1A KLF10 RPS29 GTF3C2 SLC20A1 LAMA5 ARID1A MRPL4 ARHGEF1 RBM28 BRIX1 MRFAP1 ACVR2B WAPL FYTTD1 IDH1 CDK13 RRP1 SNRNP40 SATB2 MRPL24 GBF1 EIF2S1 PDIA4 ACADVL POLR2L PRRC2A ATP5F1A VARS2 PPIB FTH1 USP34 LMAN2 ATIC DHCR7 RPS20 TSR1 AGAP3 MRPS30 MAX RPS6KC1 ETFB XPR1 EPB41L2 DYRK1A CHCHD10 SET SKI DNAJB6 VTA1 IARS1 APLP2 HEMGN ZEB2 HAUS4 TAF15 BDP1 IDH3B ODC1 TUBB4B BSG H4C12 NCOA4 ATAD3B SBNO1 MACF1 ECM1 DDIT4 WRN ORC2 OSBPL8 H1-4 SLK PPP1CC VPS51 DNTTIP2 PARP1 MTHFD2 CDV3 OSBPL9 ABCC1 MCM7 MDK RPL13 MVD TXNDC9 RPLP2 ILK RAB11A CTSD MYO19 QRICH1 CSTB SUB1 PGD DCTN2 HNRNPC KANSL1 BRMS1 CHPF2 CPD TOP1 EHBP1L1 OSTC RPL6 USP1 SLC25A39 DNMT3B FUS CSNK1D CCDC28B FKBP4 ATF6B SARAF TXNL4A KSR1 LARP4B CTCF HNRNPAB ABL1 RNF130 SPRY2 ELAC2 SLC9D1 NAMPT RAD21 ARID2 SUPV3L1 INTS1 DPM1 ELP2 RAB3GAP1 KDM4B MTIF2 CHCHD2 MMAB RPL11 MIA3 NEU1 NRDC COMT LMNB2 HSP90B1 UBE2Q1 GLG1 TGFB1 RPL36AL EIF2AK1 SLC2A1 ZNF768 TRIM11 NRAS DARS1 PES1 LDLR RAC3 LRRC59 MDC1 UGGT1 CYP51A1 MEA1 COX4I1 YBX3 PTTG1 UQCRC1 EIF4A1 PIK3C2A ZC3H18 AKAP9 CCDC9 SNRPA1 PRKAR1A PRPF4 PCSK9 SEC14L1 MICU1 USP14 AP2S1 STMN3 ATP6V1B2 POLR1A MCFD2 IMPDH2 BCL7C CCDC8 METAP1 CNST NBEAL2 PIK3CB UBC ANKS1A SPAG9 TRIP12 CMBL RPL23 RNF216 CDC45 NUP160 KDM3B PUF60 RPN2 DCXR AXIN1 LDHB HNRNPLL GDF15 H2AC4 PRKDC MCM2 BRD3 NUP37 HEBP2 ATF5 TCERG1 H4C3 EPS15 COLGALT1 PDIA5 PTK2 SEC11A CEP152 RANBP2 HEATR1 EXOSC7 MYBL2 PIH1D1 LMNB1 DMXL1 DNAJC5 DENND5A MLF2 WDR6 ADAM17 NOP53 SHMT2 HNRNPA2B1 CERT1 KCNH2 MAP7D1 VPS13A ZYX SYMPK SUSD1 EID1 ETFA TCF3 SOD2 EPRS1 DIAPH1 POLD2 PPM1G MIB1 SND1 VDAC2 BCL2L13 KLHL8 SLC39A7 HRAS CNOT1 MIER1 DLK1 RELT CIZ1 CHD3 RPIA ASPM SPEN MCM6 UCP2 AAGAB TRIM28 CLSPN MRPL20 MRPL41 DNAJC1 DAPK3 KAT6A NAGA DDX21 LAPTM4B KLHL11 METRN MDN1 SUMF2 PRPF38A GNAS RRM1 JADE1 STK11 SRP72 MRPL28 GTPBP4 HMGCS1 ECHS1 SLC75A1 PNMA8A COX11 FDPS MTMR14 SMARCE1 RNF149 QSOX2 NUP205 FKBP5 HNRNPM FASN TXNRD2 BRD7 ZNF655 UBB SCAF11 XRCC6 IRF2BP2 TUFM DYNC1LI2 PSMD7 CNOT8 APOE CCDC124 DNAJB12 UBALD2 KLHL18 KNL1 RABL6 TARDBP EIF4A2 VARS1 VPS26A CDC42BPA SIL1 ERCC2 MGAT1 CBR4 EGFL7 GNB2 HADHA RPL3 GOLGA4 GSS LPIN2 FEN1 HIRA SCAF8 CEBPZ PCGF6 RPS23 TNPO2 SMC5 SACK1A STUB1 DSG2 FTL PPP1R9B ANTXR2 ATP5MC3 TSFM TOP1MT ACTG1 CUL7 HMBOX1 SNRPB EXO1 ATF6 UBAC2 STX16 EGLN2 SLC30A7 SPRED2 PRKCSH CLPP CD46 KDM1A TPI1 PRRC2C APRT H4C2 CCAR1 SPHK1 MAP1B PCF11 LRPPRC DR1 PSMD3 POLR3D NDUFB10 PPWD1 SHC1 RBM15 GPBP1L1 CAST HNRNPA1 TTC19 YWHAZ NOMO2 SETD2 EIF3F TCF20 DHRS2 PKD1 SH2B3 TUBB6 GOLIM4 HNRNPUL1 VHL MRPS25 RCHY1 RAB11FIP1 KRT19 VRK1 EEF2K INO80 CHEK1 MRPS7 INSIG1 IREB2 NUMA1 ZNF787 SNF8 CIAO2B VCL TAL1 TKT MSH6 TUBB DNAJB11 CABIN1 SEPTIN9 MTOR CYC1 DDX56 MAN1A1 RPL18 PPIG PHB2 TAOK2 ARL13B PDCD4 DDX50 AGPS SFPQ EIF3B CDC42EP1 KIF1C COQ8A GNB1 ANKRD11 PARN NDUFS3 THAP7 RPL32 GFUS RUSC2 TIMM17A HDAC5 UBE3A UPF3A YDJC RBBP6 ATAD2 NDUFAF4 MAP1S TCP1 PMM2 ATP5F1B BACH1 WDR18 PLEKHJ1 RPL4 BRD8 NANS
Column: mmc2.xlsx-LIN28B-gene_name

Genes (382): ANKRD11 TONSL CENPF NSRP1 C19orf25 MCM4 CYBA PLEKHH3 SFPQ ADAMTSL4 CCDC57 LDLR PPP6R2 FUBP1 CDC42EP1 AHNAK CEP72 POLG CPNE7 HNRNPU MFN2 MAN2C1 NUMA1 TMEM63A USP8 ADAMTS14 KISS1R EZH2 DNAJB1 NDUFA10 UBR3 MYLIP TK1 GNAS MED13L DLG5 SMARCB1 UBR5 TFG ASH1L ZNF33B CUL7 EML3 ICAM5 SLC27A5 SUZ12 HERPUD1 PDCD11 TYK2 RREB1 GSTP1 OXNAD1 COPB2 HNRNPA2B1 SPTBN1 SCARB1 ABCA7 DGCR8 MARF1 DNM2 GTF3C1 TTC14 PDK1 ADNP MDH1 PIGO OPLAH BRWD1 ARFGAP1 PRKCSH MZF1 THOC1 HOXB3 SLC26A6 MYO9B TTC17 CTTN PKD1 MOGS AARS1 CIRSR NADK PI4KA RPS6KC1 MKRN1 CCM2 FANCL DLK1 ARID1A SNRNP200 TXNRD2 CDCA7 PCF11 PLCB3 PNN NDUFV1 ARVCF DVL3 ADGRL1 GPX4 ATXN2L HMGCS1 DVL1 LMNA FASN HSF1 ZNF552 OTULIN SPTA1 RBM19 SRPK1 INCENP PLK1 DNMT1 CIZ1 VPS13D CBS LRCH4 SUN1 POLD2 RNH1 MTHFR TNXB C12orf57 ABCF3 ACVR2B SMAD3 MBOAT7 FBXL19 PDLIM4 BECN1 REXO1 MOCOS AKAP9 BCR TAL1 ADGRV1 EGFL7 MYO18A GNE NBEAL2 CHAF1A KIFC2 ACTG1 ZNF512B TOP2B FBRS PNISR MINK1 DCP1A RANGAP1 MICALL2 DNMT3B CEBPB RNF166 TBC1D23 ARL17B SELENON ZMYND8 GALNT12 CHMP1A MTOR AKT1 IDUA MCM3AP AMPD2 ATP2A2 CHTF18 TRIP12 CDK5RAP2 GOLGA3 ZBTB17 IMPDH1 COQ8A RTEL1 AMH SPG7 MYO18B PRKDC INTS11 EDC4 ZKSCAN8 EPB41L2 NPM1 FAM193B UNKL TUBB2A BICD2 DNAAF5 SMARCC2 ATP1B3 MYH10 ALDH18A1 SCAP NSD2 MLLT6 MPHOSPH8 AGRN RAB12 UPF3A RPL34 B3GAT3 HMBOX1 RGL2 DYNC2I1 NT5DC2 RPS19 DPP7 NF1 TFR2 HRC FCSK SHMT2 TBCD MAPK8IP3 HLCS CLCN7 IARS1 AKAP8L ZSWIM8 GTPBP3 LRPPRC GANAB KIDINS220 ZEB2 INO80B EEF2 CDK9 ACAT1 SMPD4 MYB MDM2 FGFR3 UBFD1 MTSS2 MCM2 PLXNB2 TNRC18 IGF2R RAD54L VPS51 EP300 TXLNA EFTUD2 OBSCN ITPR3 LETM1 CCNL1 SCAF1 SACK1H PAK1IP1 TCF3 SRCAP HNRNPA1 BANF1 SDHA DNAJB6 ANKLE2 FLNC MAP2K2 NCAPD2 GATA2 SCRIB FANCD2 FLNB TAPT1 PGAM5 DIAPH1 RECQL4 PABPC1L LENG8 KLF10 FANCI TANGO2 CARS2 CTSC ATAD3A ZNF580 H2BC26 ZNF276 NUDT16L1 TIMM44 NCAPG2 NDUFV3 MRPL14 BPTF ADAM17 MAP1B ZFR CD46 CCDC88B SMN1 ACADVL SLC25A3 ANTXR2 DHX34 FBXW7 OBSL1 BRF2 SLC2A4RG MYBL2 CDK12 GTF3C6 PCM1 STXBP2 CCPG1 HDAC10 TSC22D2 HERC1 STAG3 DHX38 LONP1 H1-3 CC2D1B ASAH1 ATP13A3 TRRAP RRP15 INTS1 SMARCA4 KCNH2 ANK1 DGAT1 PPP2R1A UBE2O CCND2 ARFGEF2 RRP1 GLUL POLE KIF5B DNTTIP2 TBC1D10B TNIK DOT1L TUBB4B HSPG2 JARID2 MKI67 ABL1 YTHDC1 TRPM4 CLPTM1 SLC22A5 RELT ACTB YWHAE SAFB2 PLEC AP5Z1 CAMK2G LAMA5 VWDE ZNF33A NUP210 SDE2 CFD ARHGEF2 PCNT CLSTN1 ZNF787 TOP2A POLD1 NDUFS7 GPAA1 MLH1 TSLIG3C PRRC2B MRPL23 TAF4 SNAPC4 SBF1 ADAR ZBTB48 WASHC1 MAP3K7 GATAD1 TMC6 STX4 PIEZO1 SIRT1 NEDD4L
Column: mmc2.xlsx-RBFOX2-gene_name

Genes (914): CD55 RAD23B PNP ZNF207 KDM1A MDC1 ZYX SIPA1 PLCD1 SLC35A4 HIPK3 HSD17B4 TSC22D4 IARS1 JMJD1C ADAM9 ACTG1 GOPC SCAF1 CDC42EP1 KIF1B SLC7A5 NSD2 HSP90B1 ARHGAP11A NSMAF ELOVL5 SPTLC2 BDP1 BAG3 EIF3L DDB1 ESYT1 PPT1 KMT2C CLUH ECPAS ACTN4 RPL18 ERF CCT5 RNF44 IFITM1 SLC25A37 HSPG2 RACK1 CNN2 MAVS IFNAR1 SCD RPSA KNL1 GTF3A PTPN11 COPS5 TET3 TATDN3 SON EIF4G3 CD52 SF1 PPP1R15B USP14 RPN2 OXA1L MEN1 KPNA2 CUX1 HDLBP RELA ARID1A RAB1A ZNF106 KLF3 CAPRIN1 RPS15A MTRR PDCD6IP PAXBP1 NRAS VCP SCRIB ALG3 ATP2A2 MPDU1 CHRAC1 DDOST RPS27 SACK1H TIMM17A SQLE POLG NT5DC2 POU2F1 DCAF16 TANK ATP2A3 DPM2 RREB1 NCAM2 WAC KIF1C GM2A RPS28 FTL HAUS5 VEZF1 TP53BP2 AFF1 NFATC3 MRPL37 PLOD1 SP3 APOE PRRC2A LARS1 CLTC PDCD6 ZNF609 CTCFL POMGNT1 GRINA RPUSD3 PAFAH1B1 DNAJC4 PPP4R1 MICB BACH1 ITPR1 YWHAE HNRNPK BMP2K ZNF579 YY1AP1 SEL1L3 MED15 CANT1 RAB10 PEX19 KRTCAP2 POMP TUBA1A FH TUBB ST3GAL2 TMEM158 NUP205 RPLP0 PRNP CHMP1A NPRL3 STIL INO80 AGK CYB5R3 OSBPL2 NCLN YES1 CDK4 NUP54 DNTTIP2 BIRC6 PNRC1 MSH2 MRPS7 S100A11 TRAM1 TRAPPC11 THAP5 HERC1 CTSC FOXJ3 PSMD12 ILF2 PKN2 QARS1 NUCB1 GNPAT MPHOSPH9 PABPC1 NFE2L2 BANF1 ZFR TRAP1 RPS17 PCCB LRPPRC PTPRA CKB SOCS2 CLASRP ESD TPI1 FOXK2 HJURP FASN AFDN RPL29 P4HB TALDO1 LDHA WDR6 WARS1 ETV4 PITRM1 GTF3C1 MLST8 MEPCE CDK12 PGD SLC2A1 TAPBP UBN2 KIF5A YY1 SELENON SRP14 KNTC1 IL23R MAP7D1 ESCO2 EP300 WBP11 SLC39A8 BRD4 ZBTB38 CFAP97 FUS CCT2 HADHA ZNF280A BLTP2 GTSF1 HMGCR ORC4 ELP4 EGR1 MCCC2 PPM1G CSTB SEC24A PHRF1 PHC3 NDUFV2 CAPNS1 DLD VAC14 GPI KAT6A KSR1 PTEN CSDE1 CANX DHCR24 MAPKAPK2 GFPT1 PNKD ATP5MK SLC25A1 GSE1 TJP1 GLUL NUP210 RPL11 RPS23 MTMR2 KCNH2 TMPO SLC25A46 RPL28 TNFRSF1A PIN1 MAP1A CBS BLOC1S6 NPIPB3 RPL15 NFYC E2F4 SBNO1 TSEN15 ATAD2 DUSP11 TFR2 PRKDC NGRN MED24 ESYT2 ESRRB CCND3 TBC1D14 ERBIN MBNL2 CENPH MCFD2 REXO1 AHCY CTSD PRRC2C HELZ SLC39A4 ARHGAP5 EIF4EBP2 MRPL40 TRIM27 SCAF11 ETV1 LMAN1 AGPAT2 CPSF6 HSPA8 VKORC1L1 VEGFB SRRM2 JUP JOSD1 DHDDS FANCI DMXL2 CPOX UBR4 PHKB KRT10 TRIM58 PRPSAP1 FOXK1 FGFRL1 CHD7 FDXR FAM117A ACADM RAD51 DROSHA LMF2 RALBP1 PNPLA2 SLC31A1 SMG7 SEC63 EEF1E1 EIF2AK1 PKLR TTC3 CERS2 ZFP36L2 PUM1 SRP72 CCAR2 RPL4 MTHFD2 PIK3CG ATXN7L3B METTL9 RNF10 MYL4 FKBP1A MAPK1IP1L HBA2 BPNT2 MSH6 PCBP1 FAM78A LRP10 RANBP2 ABRAXAS1 ZNF273 LRP5 CENPF LRBA ELK4 RPS3A BRD2 SLC40A1 NF1 DHCR7 FADS1 R3HDM1 FBXO30 PRRC2B GCAT YIPF3 CRTAP LPIN1 HSPB1 MCM3AP ZNF124 SIN3A HEXB CSNK2B MFGE8 MMADHC KMT2E CTNNB1 WDR11 ANK1 UNC13D MRPL16 RHOG CAPZA2 TTC1 GLUD1 FAM193B PRKCB AASDHPPT KMT2A MOB1A TET1 HAX1 SLC1A5 CWC22 HNRNPL NDUFS5 VTA1 POGZ NUP214 PCM1 DBN1 TUBA1B RAB11FIP1 SEC24B POM121C HEMGN SIGMAR1 NEU1 SF3A1 GID8 CRPPA NPM1 PRPF8 AFF4 UBN1 SLC25A15 RAB3GAP1 SUMO1 TOP2A RRAS2 RPL7 ST6GALNAC1 TPR HSPD1 IPO9 PCBD1 PIGC CDC123 GTF2H1 PMPCB NMT1 ATXN2L PKP4 PI4KA PAPOLA ABL1 SNAP29 PRKRA RNF138 BZW2 ASPM DNAJC21 PAFAH1B2 LTBR TUBB4B CLCN7 ACTB PPP1R11 EEF2 TXN2 TUBA4A NCAPD3 AP2M1 ISYNA1 PIGT DRG2 RNF168 MAP4 ZRANB2 CHEK1 SKI DYRK1A TMEM123 IST1 SH2B1 MLF2 FNBP4 CBLL1 CIZ1 TMEM214 WDR45B PDLIM5 NEIL3 FN1 SUSD1 TGFBR1 NCKAP1 PHF3 OPA1 YARS1 DBF4 ATP13A2 EIF3F KIAA1958 PTPN12 DNAJB6 WASF2 SERINC3 RAB3GAP2 TUBB3 BCL2L1 GSTP1 MPV17 TMUB1 PRKAA1 ABCB10 KAT8 DCTN1 TFRC XPOT RHOC PPP1CB HOXB2 LAMA5 ATP6V1H MRPS22 BRAP NDUFA12 FDFT1 WNK1 ANKRD17 FSCN1 FAM3C ZNF652 YTHDF2 POLR2A PDE8A TAF6 MYH9 KDELR1 NBAS MATR3 ATF6B TARS1 PRRC1 ZWINT IFITM2 ARHGAP12 HOXB3 ATP6V0C NIPBL PICALM TPT1 SF3A2 PTBP1 SDHC NUP62 NUP155 TDP2 VKORC1 MBOAT7 UBE2T AGPS CAVIN1 NELFB GGA2 LRRC8D DYNC1H1 MDH2 SPEN WASL USP10 SETD2 MYADM POLR1E KANSL1 TUBA1C AURKAIP1 CAP1 JARID2 HSPA9 TFG ADNP NLRP1 PSMG1 GAB2 SLC39A7 QSER1 LDHB NUS1 SREBF2 MYB INPPL1 EPN1 RAB7A NUP133 DHFR ATF1 SH2B3 CDC7 N4BP2 FLNB SHISA5 ELL2 UCP2 APOBEC3C TNPO3 H1-3 KDM3B FAM120A NR3C1 IMPDH1 CCDC88A SREBF1 BSG DPAGT1 INTS1 ZNF518B PSAT1 SPRED1 CDC73 SP1 UBA2 PIK3C2A PPP2CA ZNF280B MLLT10 COPA CALM3 ANKRD9 GNL2 ZC3H18 VPS35 BPTF SMC2 ARHGAP21 RBPJ PKD1 SNRNP200 RECQL4 EEF1G HNRNPUL1 XPNPEP3 DPP7 KDELR2 ROR2 COX5B TXNDC11 TGIF1 CRKL SMAP1 PIK3CA RARS2 RAB28 SEC61A1 BAZ1B HARS1 UBAP2 PTBP3 ADIPOR1 GPR160 GFM1 SHKBP1 DSG2 LRRC59 TSC22D2 SCP2 ZEB2 MED25 EARS2 SUPT20H FHIP2B ANKRD11 ACSL3 SLC16A1 RBBP6 RNF26 ARHGAP1 ZFC3H1 ADAMTSL4 EGLN1 SFXN1 STIM1 NUP153 TARDBP PLEC VAPB ST6GAL1 EPRS1 FAM178B MLXIP ZWILCH KARS1 VCL PSEN1 PFN1 FCGR2A HPS3 PPP2R1A PGAM1 HGS CYSTM1 EFTUD2 MED13L DHX15 SQSTM1 RPRD2 EGLN2 PIAS1 HINT1 RPL31 DDX18 MKI67 TMEM248 TIMM13 CUTA BMS1 CDYL TBC1D5 UTP4 KIAA2013 SCAF8 RIF1 VARS1 NBN DRAM2 BRIX1 GARS1 MAP1B AAAS COQ4 TGFB1 TAGLN2 CNOT1 ATP1A1 TTC19 KRAS SHOC2 LBHD1 CBL WEE1 APLP2 TMEM230 PRELID1 DDR1 TSR1 ATAD3A NACA WBP2 VAPA FTH1 ASXL2 B2M C1QBP FLNC DCAF17 TLN1 MARCHF7 RPS6KC1 SPTBN1 ACLY NDC1 PATL1 CILK1 ATP5F1A TCERG1 SEC24D MED13 ALDH6A1 VPS13B RNF213 RESF1 YME1L1 ARG2 LYSMD3 LARP4B NUFIP2 DVL3 PSMB2 RBBP8 COPB2 BCKDK PMP22 XPO6 STARD7 QKI NOP10 EIF5B OAT TNFRSF1B ATP11B CDT1 GOLM2 YTHDF1 RPL37 GYPB RBL2 SBF1 GLRX5 STAT1 COX10 CEP85 SETD5 RPS2 ZC3H4 TLK1 BAZ2A TIMM50 CAPN1 SFMBT2 NPAT AGL URI1 LBR SEH1L FTO DHX9 SSR3 PPP2R5C ZDHHC8 DNAH14 ARID2 PEX6 FECH VRK1 SERF2 UQCRFS1 TOMM6 CHD1 KRT8 POM121 YLPM1 RNASEK TBC1D9B MAN2A1 ZMPSTE24 SDC3 PHB2 NDUFB9 SACK1A MTREX TMBIM1 EIF3I SEC31A FBRS PRAME EPC2 GORASP2 REPIN1 SMARCC1 ERCC1 TMEM59 AP2A1 ACVR2B PPIB GAPVD1 CDC42BPB IRF2BP2 COX6B1 ACADVL IPO7 POLDIP3 CAST SERBP1 KPNA6 RBM33 ATF6 PIP4K2A RDX ABHD14B RAB1B PDS5B HPS1 CD2AP PSAP ARL2BP SEC24C ANO10 EIF3M DENND4B ARHGAP35 LRIF1 UBAP2L EIF4E STT3B EIF4G1 HBA1 LMBR1 DPF2 NUP98 KIAA1143 USP6NL SLAIN2 ELF1 COX6A1 VIM NCOA1 AKT2 HERC2 SMG9 AKAP9 SRRM1 SMARCE1 MCM4 TAB2 GPATCH8 CCNG1 HIC2 ADAR GATAD2B MAPK1 DNMT1 LDLR MTDH PRKAR1A MPLKIP PLK1 SEC16A
Column: mmc2.xlsx-IGF2BP2-gene_name

Paper: PMC11639743 (part 1 of 2)
